Paper: PMC8007970
Source: Rummagene, which extracts columns of genes from supplementary tables. Genes are given as human symbols even where the study used another organism, and not in the table's order.

Column: Table_1.docx-0-Primer_Name
Caption: Sequences of the primers used for PCR were listed in a supplemental document ( **Table S1**)  Click here for additional data file
Genes (7): GAPDH HMGB1 IL18 IL6 MLKL RIPK1 RIPK3
